Paper: PMC4227191
Source: Rummagene, which extracts columns of genes from supplementary tables. Genes are given as human symbols even where the study used another organism, and not in the table's order.

Column: ijms-15-17806.nxml--Name_of_Gene; ijms-15-17806.nxml--Gene_name
Caption: the differentially expressed proteins were not located in a single compartment of the cells (**Table 2**)  Densitometry analysis of differentially expressed proteins in the atrazine-treated and control MCF-10A cells. The up- or down-regulated proteins were expressed as % of controlNME1PDKSTMN1GNB2L1RPS12ANP32APFN1TAGLN2TPM3PRDX1HSPβ1HSPA4
Genes (10): RPS12, HSPA4, TAGLN2, TPM3, RACK1, PFN1, PRDX1, STMN1, ANP32A, NME1
